Paper: PMC6368749
Source: Rummagene, which extracts columns of genes from supplementary tables. Genes are given as human symbols even where the study used another organism, and not in the table's order.

Column: 13148_2019_622_MOESM2_ESM.csv--UCSC_RefGene_Name
Caption: regression model to each of the measured CpGs on the LBC samples (N = 14**2**)  Table S1 List of significant CpGs (FDR < 0.05) found using the Cox-proportional hazard model for finding CpGs associated with all-cause mortality. (CSV 427 kb)
Genes (923): AACS, AAR2, AARS2, ABCB1, ABCB10, ABCB6, ABHD8, ABI3BP, ABRAXAS2, ACSBG1, ADAM11, ADAM23, ADAMTS17, ADAMTS2, ADAMTS8, ADAMTSL5, ADAP1, ADARB2, ADCY1, ADGRA1, ADGRA2, ADGRD1, ADORA2B, ADRB2, AGK, AGPAT4, AHRR, AIM2, AKAP1, AKAP12, AKNA, AKT2, ALG14, ALX4, ANAPC15, ANK2, ANKRD13A, ANKRD13B, ANKRD23, ANP32A, ANP32B, ANXA4, AOPEP, AP2A2, AP4M1, APEH, APMAP, APOA4, AQR, ARFGAP2, ARHGAP19, ARHGAP24, ARHGEF10, ARHGEF10L, ARHGEF17, ARL15, ARMC9, ARMH1, ARNT2, ARPC1A, ARPC1B, ARRDC5, ASB1, ASB18, ATF1, ATL3, ATP1A3, ATP2C2, ATP5PO, AUNIP, B4GALNT3, B4GALNT4, BAG2, BAG3, BAHCC1, BAIAP2L1, BARX2, BDKRB1, BEST4, BICC1, BICDL1, BICDL2, BLK, BMF, BNIP3, BOC, BPI, BRD1, BRD2, BRD4, BRSK2, BSN, C16orf54, C1QL2, C4orf50, C8orf33, CACNA1S, CACNA2D4, CALML6, CALR, CALY, CAPN15, CAPZB, CARMIL1, CASR, CBFA2T2, CBY2, CCDC102A, CCDC12, CCDC154, CCDC27, CCDC40, CCDC57, CCDC85A, CCDC85C, CCDC88C, CCL1, CCND1, CCR6, CCSAP, CD300LG, CD6, CDC42BPB, CDC42BPG, CDHR1, CDK19, CDT1, CDX1, CEACAM16, CELSR3, CENPT, CEP250, CEP72, CEP89, CERS3, CES4A, CFAP20DC, CGB1, CHERP, CHMP4B, CHST11, CHST6, CIAO3, CIMIP1, CLCN6, CLDN6, CLDN9, CLEC16A, CLEC4D, CLIC4, CLPTM1, CLPTM1L, CNDP1, CNTNAP1, CNTNAP2, COG7, COL19A1, COL23A1, COL26A1, COL4A2, COL5A1, COTL1, COX6C, CPN2, CPXM1, CRAMP1, CREB5, CRKL, CRLF1, CRYBB2, CSNK1G2, CSPG4, CTBS, CXADR, CYP2U1, CYSTM1, DAGLA, DARS1, DBX2, DCAF4L1, DCBLD2, DCP2, DDAH2, DDIT3, DDX10, DDX23, DDX39A, DDX41, DDX6, DENND2A, DENND2D, DENND4B, DGAT1, DGKQ, DHRS13, DIP2C, DISP2, DLGAP2, DLL4, DMXL1, DNAAF8, DNAH17, DNAJB13, DNAJC4, DNAJC6, DNAJC9, DOCK1, DOCK6, DPP9, DRD4, DUSP14, DVL2, DYNC2I1, DYRK1A, EBF1, EBF3, ECEL1, ECHDC3, EDAR, EEF1A2, EHF, EIF3E, EIF3J, EIF4A3, EIPR1, ELF5, ELFN2, ELL, ELL3, ELOVL1, ELOVL4, ELOVL5, EMC2, EME2, EML6, EMX1, EN2, ENGASE, ENPP1, ENPP4, EPHA8, EPHB4, EPHB6, ESRRA, ESYT3, ETV5, EVI5, EVPLL, EXOSC4, EXPH5, F10, FADS1, FADS3, FAM120B, FAM178B, FAM20C, FAM90A8, FAT1, FBLL1, FBLN5, FBN1, FBRSL1, FBXL3, FCGBP, FCRL5, FER, FFAR1, FGD5, FGF10, FGF18, FGF22, FHDC1, FHIP2B, FIGLA, FKBP10, FLT4, FLVCR2, FNDC4, FOXJ2, FOXJ3, FOXK1, FOXL2, FOXS1, FREM3, FSCN1, FSTL4, GABRD, GAL3ST2, GALNS, GALNT17, GALNT6, GALNT9, GAPDHS, GATA6, GATAD2B, GCN1, GDF6, GEMIN5, GGT7, GHR, GIMAP1, GIPR, GJB2, GLI2, GLI3, GMEB2, GMFB, GML, GNA12, GNB2, GNGT1, GPR137B, GPR152, GPR153, GPR157, GRAMD1B, GRAMD1C, GRHL3, GRID2IP, GRIK4, GRIN2B, GRIN2C, GRK5, GSE1, GSX1, GTF3C6, GUCY1A2, H2AC25, H6PD, HABP4, HDAC2, HDAC4, HEBP2, HECA, HECTD4, HES2, HES5, HGFAC, HGSNAT, HID1, HLA-DOA, HMGB1, HMGN2, HMX3, HNRNPA3, HPS3, HSD17B12, HSPA9, HSPG2, HTRA1, HYI, ID2, IDE, IER3, IFNGR1, IGF2R, IGFBP5, IGSF9B, IHH, IL16, INA, INPP5A, IRF8, IRGQ, ITFG2, ITGAD, ITGB8, ITM2B, JAK3, JPH3, JUND, KANK1, KBTBD7, KCNH4, KCNJ12, KCNK9, KCNT1, KCTD5, KDM4B, KDM6B, KGD4, KHDRBS3, KHNYN, KIAA1549L, KIF12, KIF18B, KIF19, KIF26A, KIF27, KIF3B, KIF5C, KIFC1, KLF13, KLF2, KLF7, KLHL25, KLHL26, KLHL29, KLHL33, KNTC1, KPNA3, KRTAP2-4, L3MBTL2, LAMP1, LAMTOR4, LAP3, LARS2, LGALS3BP, LHX5, LIN7A, LLGL1, LMF1, LOXL1, LOXL4, LPAR2, LPCAT1, LPIN1, LRATD2, LRP1, LRP11, LRP5, LRRC47, LRRC66, LRRK1, LSM2, LYPD4, LYSMD4, LZTR1, LZTS2, MACROD1, MAFK, MAML1, MAML2, MAN2A2, MAP3K2, MAP3K8, MAP3K9, MAP7, MAP9, MAPKAPK3, MARS2, MATN1, MATR3, MBD3, MCM5, MCTP1, MED12L, MED16, MED28, MEGF6, MEGF8, METAP1D, MFSD6, MICALL2, MICB, MIF, MLEC, MMEL1, MMP17, MMP25, MND1, MOB3B, MON2, MPC1, MPPE1, MRC2, MRFAP1L1, MRPL17, MRPS5, MRTFA, MTA1, MTCH2, MTCL1, MTG2, MTSS2, MUC6, MVD, MXD4, MYBPC3, MYC, MYH13, MYH7B, MYL6B, MYPOP, MYRF, MYT1L, NADSYN1, NAXD, NBPF9, NCAPD2, NDFIP1, NDUFA3, NDUFS7, NDUFS8, NDUFV2, NEK9, NELFE, NEO1, NEUROD2, NFATC4, NGB, NKD2, NLGN2, NLRP2, NOB1, NOCT, NOM1, NOP58, NOVA2, NOXA1, NPHP4, NPHS2, NPLOC4, NQO2, NRM, NSUN6, NTF3, NUAK2, NUDCD3, NUP153, NUP205, NXN, NXPH1, OAF, OAT, OBSL1, OCA2, ODAD3, ODF4, OLFML2A, OR10X1, OTUB2, OTUD7B, OTX1, OTX2, OVOL1, OXA1L, PAQR8, PATE4, PAX9, PCBD1, PCGF3, PCM1, PCNX2, PCYT2, PDCD1, PDE4A, PDE6D, PDGFRL, PDIA4, PEX14, PHETA1, PHF13, PHLDA2, PHOX2A, PIEZO1, PIK3AP1, PIK3R2, PIM3, PINX1, PIP4K2A, PIP5K1C, PITPNM2, PITRM1, PLCD1, PLEC, PLEKHA6, PLEKHG3, PLEKHG4B, PLEKHH3, PLXNB2, PLXNC1, PM20D2, PMPCA, PNMA2, PNRC1, POLN, POLR2C, POLR3D, PPM1F, PPP2R3A, PRAG1, PRKAR2A, PRKCZ, PRMT2IP, PRMT8, PRPF18, PRPF8, PRR30, PRR7, PRRC2A, PRRT2, PRSS55, PSMA1, PSMA5, PSMD3, PSMD8, PTGER1, PTGFRN, PTPN14, PTPN23, PTPN4, PXDN, PYY, RAB11FIP3, RAB1B, RAB2A, RABIF, RAC3, RAD18, RADIL, RAF1, RALGDS, RAMP1, RAMP3, RANGAP1, RAP2B, RASA3, RB1, RBFOX3, RBM25, RBM33, RBM44, RBM4B, RCBTB1, RCC1L, RCOR2, RCVRN, RDX, REST, REXO1, RGPD3, RGS6, RGS7BP, RHBDF1, RHBDL3, RHOB, RHPN1, RIC1, RIPK4, RIPOR2, RMI2, RNF152, RNF44, RNGTT, ROBO3, ROBO4, RORC, RPA3, RPF2, RPL22L1, RPL29, RPP21, RPS10, RPS16, RPS23, RPS6KA2, RRAGC, RRAGD, RSPO3, RTCB, RTF1, RTF2, RTN4RL1, RUFY3, RUSF1, RUVBL1, S100A16, S100A5, S100A6, SACK1C, SAMD11, SBNO2, SCAMP1, SCAMP4, SCARB2, SCD, SDAD1, SDC4, SDHAF1, SDK1, SEC22B, SELENOT, SEMA6A, SENP3, SF3B2, SFXN1, SGPL1, SH3BP4, SH3PXD2A, SH3PXD2B, SHANK3, SHH, SIX2, SIX5, SKI, SKOR1, SLC10A1, SLC12A7, SLC13A4, SLC16A12, SLC24A3, SLC25A46, SLC25A47, SLC2A3, SLC34A2, SLC35F1, SLC38A10, SLC38A9, SLC43A2, SLC5A5, SLC66A3, SLC67A2, SLC6A1, SLC6A18, SLC6A19, SLC8A2, SLC9A1, SLC9A3, SLC9C1, SLCO2A1, SLFN12L, SLIT1, SLITRK5, SLX9, SMIM14, SMIM3, SMYD3, SNAPC1, SND1, SNPH, SNRPG, SNX27, SOD1, SORBS2, SOST, SOX13, SOX4, SPAG4, SPEG, SPOCK1, SPPL2A, SPSB1, SPTBN2, SRCIN1, SRP14, SRSF4, SRSF7, SSU72, ST14, ST18, ST3GAL2, ST6GALNAC5, ST8SIA5, STARD10, STARD7, STK25, STK32C, STRA8, STX11, STX3, SUPT16H, SYDE1, SYT12, SYT13, SYT7, TADA1, TAF6L, TAFA5, TALDO1, TANGO2, TAT, TBC1D16, TBCD, TCERG1L, TCF15, TEKT3, TEKT5, TENM4, TENT5C, TERF2, TFCP2L1, TGFB1, TGM1, THBS1, THOC1, THOP1, THRAP3, TIE1, TIGD1, TIMCC, TIMM10, TLCD3A, TLX1, TM7SF2, TMBIM4, TMED10, TMEM123, TMEM161A, TMEM222, TMEM229B, TMEM243, TMEM50A, TMEM86A, TMEM94, TNFAIP3, TNKS2, TNRC18, TNRC6A, TNS1, TNXB, TOM1L1, TONSL, TOP2A, TOP3B, TPRG1, TRAM1, TRAP1, TRAPPC12, TRIM15, TRIM27, TRIM52, TRIM71, TRIO, TRIP10, TRMT10C, TRMT61A, TRPM2, TRPM5, TRRAP, TSHR, TSKU, TSNARE1, TSPAN13, TSPAN33, TTC12, TTC29, TTL, TTLL6, TTLL8, TUBA1B, TUBA3C, TUBB, TUBGCP2, TULP1, TXN2, U2SURP, UBALD2, UBC, UBE2J1, UBE3D, UBTD1, ULK1, ULK4, UNC5A, UNC5B, UNC5CL, UNKL, UQCRFS1, USP28, USP36, USP49, UVSSA, VAMP3, VAMP4, VAV1, VAX2, VENTX, VPS26C, WAPL, WDR24, WDR27, WDR37, WFIKKN2, WIPI1, WNT11, WNT3A, WWP2, XKR6, XTBD1, YBX2, YIF1A, ZBTB8B, ZC3H10, ZC3H3, ZC3H4, ZC3H6, ZCCHC3, ZDHHC1, ZFP30, ZFP41, ZFPM1, ZFTRAF1, ZHX2, ZIC2, ZIC5, ZKSCAN8, ZMIZ1, ZMYND19, ZNF24, ZNF248, ZNF287, ZNF335, ZNF341, ZNF345, ZNF416, ZNF420, ZNF497, ZNF516, ZNF574, ZNF581, ZNF582, ZNF584, ZNF628, ZNF629, ZNF665, ZNF672, ZNF709, ZNF747, ZNF778, ZNF799, ZNF827, ZSCAN1

Column: 13148_2019_Article_622.nxml--Gene
Caption: regression model to each of the measured CpGs on the LBC samples (N = 14**2**)  Statistics and annotations for the top 22 CpGs with p < 1e−06ATXN1L;ZNF821EPHB6MCF2LDARCST18FAM19A5PLEKHH3HABP4AZI2;AZI2SR140ZNF827LOC144742SYNE2ARHGEF17ZNF335
Genes (12): ACKR1, ARHGEF17, EPHB6, HABP4, MCF2L, PLEKHH3, ST18, SYNE2, TAFA5, U2SURP, ZNF335, ZNF827
